Paper: PMC11796229
Gene lists read by software from the paper's tables and supplementary files (Rummagene). Names were converted to human gene symbols, whatever the organism studied; row order is not kept.

Column: 13046_2025_3298_MOESM1_ESM.docx-0-Primer_name
Genes (11): ACTB, ANPEP, CLU, CXCL8, G6PD, GCLC, GCLM, GPX4, GSR, IDH1, SLC7A11

Column: 13046_2025_3298_MOESM3_ESM.tsv--Gene
Genes (1744): A1BG, A2M, A2ML1, AADACL2, ABHD15, ABI3BP, ABO, ACAN, ACE, ACE2, ACP3, ACP7, ACR, ACRBP, ACRV1, ADA2, ADAM12, ADAM23, ADAM28, ADAM9, ADAMDEC1, ADAMTS1, ADAMTS10, ADAMTS12, ADAMTS13, ADAMTS14, ADAMTS15, ADAMTS16, ADAMTS17, ADAMTS18, ADAMTS19, ADAMTS2, ADAMTS20, ADAMTS3, ADAMTS4, ADAMTS5, ADAMTS6, ADAMTS7, ADAMTS8, ADAMTS9, ADAMTSL1, ADAMTSL2, ADAMTSL3, ADAMTSL4, ADAMTSL5, ADCK1, ADCYAP1, ADGRB1, ADGRE3, ADGRE5, ADGRF1, ADGRG1, ADIPOQ, ADM, ADM2, ADM5, AEBP1, AFM, AFP, AGER, AGGF1, AGRN, AGRP, AGT, AHSG, AIMP1, AKR1B10, ALB, ALCAM, ALKAL1, ALKAL2, AMBN, AMBP, AMELX, AMELY, AMH, AMN, AMTN, AMY1A, AMY1B, AMY1C, AMY2A, AMY2B, ANG, ANGPT1, ANGPT2, ANGPT4, ANGPTL1, ANGPTL2, ANGPTL3, ANGPTL4, ANGPTL5, ANGPTL6, ANGPTL7, ANGPTL8, ANKDD1A, ANOS1, ANXA1, ANXA2, AOAH, AOC1, AOC3, APCS, APELA, APLN, APOA1, APOA2, APOA4, APOA5, APOB, APOC1, APOC2, APOC3, APOC4, APOD, APOE, APOF, APOH, APOL1, APOL4, APOM, APOO, APP, ARSF, ARSI, ARSJ, ARSK, ART4, ART5, ARTN, ASGR1, ASIP, ASPN, ATRN, AVP, AZGP1, AZU1, B2M, B3GAT1, BCAN, BCHE, BDNF, BGLAP, BGN, BMP1, BMP10, BMP15, BMP2, BMP3, BMP4, BMP5, BMP6, BMP7, BMP8A, BMP8B, BMPER, BPI, BPIFA1, BPIFA2, BPIFA3, BPIFB1, BPIFB2, BPIFB3, BPIFB4, BPIFB6, BPIFC, BRINP2, BRINP3, BSPH1, BTBD17, BTC, BTD, C10orf95, C14orf93, C15orf61, C16orf89, C17orf67, C18orf54, C1QA, C1QB, C1QBP, C1QC, C1QL1, C1QL2, C1QL3, C1QL4, C1QTNF1, C1QTNF12, C1QTNF2, C1QTNF3, C1QTNF4, C1QTNF5, C1QTNF6, C1QTNF7, C1QTNF8, C1QTNF9, C1QTNF9B, C1RL, C1S, C1orf54, C1orf56, C2, C22orf15, C2orf66, C3, C4A, C4B, C4BPA, C4BPB, C5, C5orf46, C6, C6orf120, C6orf15, C6orf58, C7, C8A, C8B, C8G, C9, CA10, CA11, CA6, CALCA, CALCB, CAMP, CARTPT, CATSPERG, CBLIF, CBLN1, CBLN2, CBLN3, CBLN4, CCBE1, CCDC126, CCDC134, CCDC3, CCDC80, CCER2, CCK, CCL1, CCL11, CCL13, CCL14, CCL15, CCL16, CCL17, CCL18, CCL19, CCL2, CCL20, CCL21, CCL22, CCL23, CCL24, CCL25, CCL26, CCL27, CCL28, CCL3, CCL3L1, CCL4, CCL4L2, CCL5, CCL7, CCL8, CCN1, CCN2, CCN3, CCN4, CCN5, CCN6, CD14, CD160, CD163, CD300H, CD40, CD40LG, CD44, CD48, CD55, CD5L, CD6, CDCP2, CDNF, CDSN, CEACAM16, CEL, CELA1, CELA2A, CELA2B, CELA3A, CELA3B, CEMIP, CER1, CES4A, CES5A, CETP, CFB, CFC1, CFC1B, CFD, CFH, CFHR1, CFHR2, CFHR3, CFHR4, CFHR5, CFI, CFP, CGA, CGB1, CGB2, CGB3, CGB5, CGB7, CGB8, CGREF1, CHAD, CHADL, CHI3L1, CHI3L2, CHIT1, CHL1, CHRD, CHRDL1, CHRDL2, CHSY1, CILP, CILP2, CKLF, CLCA1, CLCF1, CLEC11A, CLEC18A, CLEC18B, CLEC18C, CLEC19A, CLEC3A, CLEC3B, CLPS, CLPSL1, CLPSL2, CLU, CLUL1, CMA1, CNBD1, CNDP1, CNMD, CNTN2, COCH, COL10A1, COL11A1, COL11A2, COL12A1, COL14A1, COL15A1, COL16A1, COL17A1, COL18A1, COL19A1, COL1A1, COL1A2, COL20A1, COL21A1, COL22A1, COL24A1, COL26A1, COL27A1, COL28A1, COL2A1, COL3A1, COL4A1, COL4A2, COL4A3, COL4A4, COL4A5, COL4A6, COL5A1, COL5A2, COL5A3, COL6A1, COL6A2, COL6A3, COL6A5, COL6A6, COL7A1, COL8A1, COL8A2, COL9A1, COL9A2, COL9A3, COLEC10, COLEC11, COLQ, COMP, COPA, CORT, CP, CPA1, CPA2, CPA3, CPA4, CPA5, CPA6, CPAMD8, CPB1, CPB2, CPN1, CPN2, CPQ, CPXM1, CPXM2, CPZ, CR1L, CRB1, CREG1, CREG2, CRH, CRHBP, CRHR2, CRIPTO, CRISP1, CRISP2, CRISP3, CRISPLD1, CRISPLD2, CRLF1, CRP, CRTAC1, CRTAP, CSF1, CSF2, CSF2RA, CSF3, CSH1, CSH2, CSHL1, CSN1S1, CSN2, CSN3, CST1, CST11, CST2, CST3, CST4, CST5, CST6, CST7, CST8, CST9, CST9L, CSTL1, CT55, CTF1, CTHRC1, CTRB1, CTRB2, CTRC, CTRL, CTSB, CTSD, CUTA, CX3CL1, CXADR, CXCL1, CXCL10, CXCL11, CXCL12, CXCL13, CXCL14, CXCL16, CXCL17, CXCL2, CXCL3, CXCL5, CXCL6, CXCL8, CXCL9, CYB5D2, CYTL1, DAND5, DCD, DCN, DEFA1, DEFA1B, DEFA3, DEFA4, DEFA5, DEFA6, DEFB1, DEFB103A, DEFB103B, DEFB104A, DEFB104B, DEFB105A, DEFB105B, DEFB106A, DEFB106B, DEFB107A, DEFB107B, DEFB108B, DEFB109B, DEFB110, DEFB113, DEFB114, DEFB115, DEFB116, DEFB118, DEFB119, DEFB121, DEFB123, DEFB124, DEFB125, DEFB126, DEFB127, DEFB128, DEFB129, DEFB130A, DEFB130B, DEFB131A, DEFB131B, DEFB132, DEFB134, DEFB135, DEFB136, DEFB4A, DEFB4B, DHH, DHRS11, DHRS13, DHRS4L2, DHRS7C, DHRSX, DIPK2A, DIPK2B, DKK1, DKK2, DKK3, DKK4, DKKL1, DMBT1, DMKN, DMP1, DNASE1, DNASE1L2, DNASE1L3, DPP4, DPP7, DPT, DRAXIN, DSPP, EBI3, ECM1, ECM2, ECRG4, EDA, EDDM13, EDDM3A, EDDM3B, EDIL3, EDN1, EDN2, EDN3, EFEMP1, EFEMP2, EFNA1, EFNA4, EGFL6, EGFL7, EGFL8, EGFLAM, EGFR, ELANE, ELN, ELSPBP1, EMC10, EMID1, EMILIN1, EMILIN2, EMILIN3, ENAM, ENDOD1, ENDOU, ENHO, ENPP1, ENPP2, ENPP3, ENTPD5, ENTPD6, EPCIP, EPDR1, EPGN, EPO, EPPIN, EPPIN-WFDC6, EPYC, EQTN, ERAP1, ERAP2, ERBB3, EREG, ERFE, ERVH48-1, ERVMER34-1, ESM1, EYS, F10, F11, F12, F13A1, F13B, F2, F3, F5, F7, F8, F9, FAM177A1, FAM180A, FAM180B, FAM20A, FAM20C, FAM24A, FAM3A, FAM3B, FAM3C, FAM3D, FAP, FAS, FASLG, FBLN1, FBLN2, FBLN5, FBLN7, FBN1, FBN2, FBN3, FCER2, FCGBP, FCGR3A, FCGR3B, FCMR, FCN1, FCN2, FCN3, FCRL5, FDCSP, FETUB, FGA, FGB, FGF1, FGF10, FGF16, FGF17, FGF18, FGF19, FGF2, FGF20, FGF21, FGF22, FGF23, FGF3, FGF4, FGF5, FGF6, FGF7, FGF8, FGF9, FGFBP1, FGFBP2, FGFBP3, FGFR2, FGFR3, FGG, FGL1, FGL2, FKRP, FLT1, FLT3LG, FLT4, FMOD, FN1, FNDC1, FNDC7, FOLR1, FOLR2, FOLR3, FREM1, FREM3, FRZB, FSHB, FST, FSTL1, FSTL3, FSTL4, FSTL5, FTCDNL1, FUCA2, FUT6, GAL, GALP, GAS6, GASK1A, GAST, GATD1, GC, GCG, GDF1, GDF10, GDF11, GDF15, GDF2, GDF3, GDF5, GDF6, GDF7, GDF9, GDNF, GFER, GFOD1, GFOD2, GH1, GH2, GHR, GHRH, GHRL, GIP, GKN1, GKN2, GLB1L, GLB1L2, GLDN, GLIPR1L1, GLT1D1, GLTPD2, GNLY, GNRH1, GNRH2, GP2, GPHA2, GPHB5, GPI, GPLD1, GPR15LG, GPX1, GPX3, GPX5, GPX6, GPX7, GREM1, GREM2, GRN, GRP, GSN, GUCA2A, GUCA2B, GZMA, GZMB, GZMH, GZMK, GZMM, HABP2, HAMP, HAPLN1, HAPLN2, HAPLN3, HAPLN4, HBEGF, HCRT, HDGF, HGF, HGFAC, HHIP, HHIPL1, HHIPL2, HHLA1, HLA-E, HLA-G, HMCN1, HMCN2, HMGB1, HMGB2, HMSD, HP, HPR, HPSE, HPSE2, HPX, HRG, HSD11B1L, HSPG2, HTN1, HTN3, HTRA1, HTRA3, HTRA4, HYAL1, HYAL3, IAPP, IBSP, IDE, IFI35, IFNA1, IFNA10, IFNA13, IFNA14, IFNA16, IFNA17, IFNA2, IFNA21, IFNA4, IFNA5, IFNA6, IFNA7, IFNA8, IFNAR2, IFNB1, IFNE, IFNG, IFNK, IFNL1, IFNL2, IFNL3, IFNL4, IFNW1, IGF1, IGF2, IGFALS, IGFBP1, IGFBP2, IGFBP3, IGFBP4, IGFBP5, IGFBP6, IGFBP7, IGFBPL1, IGFL1, IGFL2, IGFL3, IGFL4, IGIP, IGLL1, IGLL5, IGLON5, IGSF10, IHH, IL10, IL11, IL11RA, IL12A, IL12B, IL13, IL15, IL15RA, IL16, IL17A, IL17B, IL17C, IL17D, IL17F, IL17RA, IL18, IL18BP, IL19, IL1A, IL1B, IL1R1, IL1R2, IL1RAP, IL1RN, IL2, IL20, IL21, IL22, IL22RA2, IL23A, IL24, IL25, IL26, IL27, IL3, IL31, IL32, IL33, IL33R, IL34, IL36A, IL36B, IL36G, IL36RN, IL37, IL38, IL4, IL40, IL4I1, IL4R, IL5, IL6, IL6R, IL6ST, IL7, IL9, IMPG1, IMPG2, INHA, INHBA, INHBB, INHBC, INHBE, INS, INS-IGF2, INSL3, INSL4, INSL5, INSL6, ISG15, ISLR, ISM1, ISM2, ITGBL1, ITIH1, ITIH2, ITIH3, ITIH4, ITIH5, ITIH6, ITLN1, ITLN2, ITM2B, IZUMO4, JAM3, JCHAIN, KAZALD1, KCP, KERA, KIAA0319, KIR2DS4, KISS1, KL, KLK1, KLK10, KLK11, KLK12, KLK13, KLK14, KLK15, KLK2, KLK3, KLK4, KLK5, KLK6, KLK7, KLK8, KLK9, KLKB1, KNG1, KRT10, KRTDAP, LACRT, LAD1, LAIR2, LALBA, LAMA1, LAMA2, LAMA3, LAMA4, LAMA5, LAMB1, LAMB2, LAMB3, LAMB4, LAMC1, LAMC2, LAMC3, LBP, LCAT, LCN1, LCN10, LCN12, LCN15, LCN2, LCN6, LCN8, LCN9, LDLRAD2, LEAP2, LECT2, LEFTY1, LEFTY2, LEP, LGALS1, LGALS3, LGALS3BP, LGALS9, LGI1, LGI2, LGI3, LGI4, LHB, LIF, LILRA2, LILRA5, LIPC, LIPF, LIPG, LIPH, LIPI, LIPK, LIPM, LIPN, LOC102723407, LOC102724971, LOX, LOXL1, LOXL2, LOXL3, LOXL4, LPA, LPL, LPO, LRCOL1, LRG1, LRP8, LRRC17, LTA, LTBP1, LTBP2, LTBP3, LTBP4, LTF, LUM, LUZP2, LY6G5B, LY6G5C, LY6K, LY86, LY96, LYG1, LYG2, LYPD6, LYPD8, LYZ, LYZL1, LYZL2, LYZL4, LYZL6, MAMDC2, MAN2B2, MANF, MAPT, MASP1, MASP2, MATN1, MATN2, MATN3, MATN4, MBL2, MDK, MEGF6, MEP1B, MEPE, MET, METRN, METRNL, METTL24, MFAP2, MFAP4, MFAP5, MFGE8, MGAT4A, MGP, MIA, MIF, MISO1, MLN, MMP1, MMP10, MMP11, MMP12, MMP13, MMP16, MMP17, MMP19, MMP2, MMP20, MMP21, MMP24, MMP25, MMP26, MMP28, MMP3, MMP7, MMP8, MMP9, MMRN1, MMRN2, MPEG1, MSMB, MSMP, MST1, MSTN, MTCL2, MUC1, MUC13, MUC16, MUC20, MUC4, MUC5AC, MUC5B, MUC6, MUC7, MUCL1, MXRA5, MXRA7, MYDGF, MYOC, MZB1, NAMPT, NAPSA, NAXE, NBL1, NCAM1, NCAN, NDNF, NDP, NECTIN1, NECTIN4, NELL1, NELL2, NENF, NETO1, NGF, NHLRC3, NICOL1, NID1, NID2, NMB, NMI, NMS, NMU, NODAL, NOG, NOTCH2NLA, NOTCH2NLB, NOTCH2NLC, NOTUM, NPB, NPC2, NPFF, NPIPB7, NPNT, NPPA, NPPB, NPPC, NPS, NPTX1, NPTX2, NPVF, NPW, NPY, NRCAM, NRG1, NRG2, NRG3, NRG4, NRN1L, NRP1, NRP2, NRTN, NT5DC3, NTF3, NTF4, NTN1, NTN3, NTN4, NTN5, NTS, NUCB1, NUCB2, NXPE3, NXPE4, NXPH1, NXPH2, NXPH3, NXPH4, OAF, OBP2A, OBP2B, OC90, ODAPH, OGN, OIT3, OLFM1, OLFM2, OLFM3, OLFM4, OLFML1, OLFML2A, OLFML2B, OLFML3, OMD, OOSP2, OOSP3, OOSP4A, OOSP4B, OPRPN, OPTC, ORM1, ORM2, OSM, OSTN, OTOA, OTOG, OTOGL, OTOL1, OTOR, OTOS, OVCH1, OVCH2, OVGP1, OXT, PAEP, PAM, PAMR1, PAPLN, PAPPA, PAPPA2, PATE1, PATE2, PATE3, PATE4, PCDH12, PCDHA1, PCDHA10, PCDHA6, PCOLCE, PCOLCE2, PCSK1, PCSK1N, PCSK2, PCSK5, PCSK6, PCSK9, PCYOX1L, PDCD1LG2, PDGFA, PDGFB, PDGFC, PDGFD, PDGFRL, PDYN, PEBP4, PENK, PF4, PF4V1, PGA3, PGA4, PGA5, PGC, PGF, PGLYRP1, PGLYRP2, PGLYRP3, PGLYRP4, PI15, PI16, PI3, PIBF1, PIGR, PILRA, PINLYP, PIP, PKDCC, PLA1A, PLA2G10, PLA2G12A, PLA2G12B, PLA2G1B, PLA2G2A, PLA2G2C, PLA2G2D, PLA2G2E, PLA2G3, PLA2G5, PLA2G7, PLA2R1, PLAC1, PLAC9, PLAT, PLAU, PLG, PLGLB1, PLGLB2, PLOD3, PLTP, PM20D1, PMCH, PNLIP, PNLIPRP1, PNLIPRP3, PNOC, PODN, PODNL1, POLGARF, POMC, PON1, PON2, PON3, POSTN, PPBP, PPIA, PPIB, PPY, PRADC1, PRAP1, PRB1, PRB2, PRB3, PRB4, PRELP, PRG2, PRG3, PRG4, PRH2, PRL, PRLH, PROC, PROK1, PROK2, PROS1, PROZ, PRR27, PRR4, PRSS1, PRSS12, PRSS16, PRSS2, PRSS22, PRSS23, PRSS27, PRSS3, PRSS33, PRSS35, PRSS36, PRSS37, PRSS38, PRSS48, PRSS51, PRSS53, PRSS54, PRSS57, PRSS58, PRSS8, PRTN3, PRXL2A, PSAPL1, PSG1, PSG11, PSG2, PSG3, PSG4, PSG5, PSG6, PSG7, PSG8, PSG9, PSORS1C2, PSPN, PTGDS, PTH, PTH2, PTHLH, PTK7, PTN, PTPRS, PTPRZ1, PTX3, PTX4, PVR, PXDN, PYY, PZP, QPCT, QRFP, QSOX1, R3HDML, RAET1G, RARRES2, RBP3, RBP4, REG1A, REG1B, REG3A, REG3G, REG4, RELN, REN, RETN, RETNLB, RGMA, RLN1, RLN2, RLN3, RNASE1, RNASE10, RNASE11, RNASE12, RNASE13, RNASE2, RNASE3, RNASE4, RNASE6, RNASE7, RNASE8, RNASE9, RNASET2, RNLS, RNPEP, RPTN, RS1, RSPO1, RSPO2, RSPO3, RSPO4, RSPRY1, RTBDN, S100A12, S100A13, S100A4, S100A7, S100A8, S100A9, SAA1, SAA2, SAA4, SBSN, SBSPON, SCG2, SCG3, SCG5, SCGB1A1, SCGB1C1, SCGB1C2, SCGB1D1, SCGB1D2, SCGB1D4, SCGB2A1, SCGB2A2, SCGB2B2, SCGB3A1, SCGB3A2, SCN1B, SCPEP1, SCRG1, SCT, SCUBE1, SCUBE2, SCUBE3, SDC1, SDC4, SECTM1, SELENOP, SEMA3A, SEMA3B, SEMA3C, SEMA3D, SEMA3E, SEMA3F, SEMA3G, SEMG1, SEMG2, SERPINA1, SERPINA10, SERPINA11, SERPINA12, SERPINA3, SERPINA4, SERPINA5, SERPINA6, SERPINA7, SERPINA9, SERPINB1, SERPINC1, SERPIND1, SERPINE1, SERPINE2, SERPINE3, SERPINF1, SERPINF2, SERPING1, SERPINI1, SERPINI2, SFN, SFRP1, SFRP2, SFRP4, SFRP5, SFTA2, SFTPA1, SFTPA2, SFTPB, SFTPC, SFTPD, SHBG, SHE, SIGLEC6, SIRPD, SLAMF1, SLIT1, SLIT2, SLIT3, SLITRK1, SLPI, SLURP1, SLURP2, SMIM20, SMIM31, SMOC1, SMOC2, SMPD1, SMPDL3A, SMPDL3B, SMR3A, SMR3B, SNED1, SOD3, SOFU1, SORL1, SOST, SOSTDC1, SPACA3, SPACA5, SPACA5B, SPACA7, SPAG11A, SPAG11B, SPARC, SPARCL1, SPATA20, SPESP1, SPINK1, SPINK13, SPINK14, SPINK2, SPINK4, SPINK5, SPINK6, SPINK7, SPINK8, SPINK9, SPINT1, SPINT3, SPINT4, SPMIP8, SPOCK1, SPOCK2, SPOCK3, SPON1, SPON2, SPP1, SPP2, SPRR2A, SPX, SRGN, SRPX, SRPX2, SSC4D, SSC5D, SST, ST6GAL1, STATH, STC1, STC2, SVBP, TAC1, TAC3, TAC4, TAFA1, TAFA3, TAFA4, TAFA5, TCN1, TCN2, TECTA, TECTB, TEK, TEX101, TF, TFF1, TFF2, TFF3, TFPI, TFPI2, TFRC, TG, TGFA, TGFB1, TGFB2, TGFB3, TGFBI, TGFBR2, TGFBR3, TGM2, THBS1, THBS2, THBS3, THBS4, THEM6, THNSL2, THPO, THSD4, THSD7A, TIMP1, TIMP2, TIMP3, TIMP4, TINAG, TINAGL1, TLL1, TLL2, TMEFF2, TMPRSS11E, TMPRSS2, TMPRSS4, TNC, TNF, TNFAIP6, TNFRSF11B, TNFRSF18, TNFRSF1A, TNFRSF1B, TNFRSF25, TNFRSF6B, TNFSF10, TNFSF11, TNFSF12, TNFSF13, TNFSF13B, TNFSF14, TNFSF15, TNN, TNR, TNXB, TOR2A, TPSAB1, TPSB2, TREM1, TREM2, TREML4, TRH, TSHB, TSKU, TSLP, TSPEAR, TTC9B, TTR, TUFT1, TULP2, TWSG1, TXNDC16, UCMA, UCN, UCN2, UCN3, ULBP2, UMOD, UTS2, UTS2B, VASH1, VASH2, VASN, VCAN, VEGFA, VEGFB, VEGFC, VEGFD, VGF, VIP, VIT, VMO1, VSTM1, VSTM2A, VSTM2L, VSTM4, VTN, VWA1, VWA2, VWA3A, VWA5B1, VWA7, VWC2, VWC2L, VWCE, VWDE, VWF, WDR25, WFDC1, WFDC10A, WFDC10B, WFDC11, WFDC12, WFDC13, WFDC2, WFDC3, WFDC5, WFDC6, WFDC8, WFDC9, WFIKKN1, WFIKKN2, WIF1, WNT1, WNT10A, WNT10B, WNT11, WNT16, WNT2, WNT2B, WNT3, WNT3A, WNT4, WNT5A, WNT5B, WNT6, WNT7A, WNT7B, WNT8A, WNT8B, WNT9A, WNT9B, XCL1, XCL2, XYLT1, XYLT2, ZBED3, ZG16, ZG16B, ZP1, ZP2, ZP3, ZP4, ZPBP, ZPBP2

Column: 13046_2025_3298_MOESM3_ESM.tsv--Ensembl
Genes (1741): A1BG, A2M, A2ML1, AADACL2, ABHD15, ABI3BP, ABO, ACAN, ACE, ACE2, ACP3, ACP7, ACR, ACRBP, ACRV1, ADA2, ADAM12, ADAM23, ADAM28, ADAM9, ADAMDEC1, ADAMTS1, ADAMTS10, ADAMTS12, ADAMTS13, ADAMTS14, ADAMTS15, ADAMTS16, ADAMTS17, ADAMTS18, ADAMTS19, ADAMTS2, ADAMTS20, ADAMTS3, ADAMTS4, ADAMTS5, ADAMTS6, ADAMTS7, ADAMTS8, ADAMTS9, ADAMTSL1, ADAMTSL2, ADAMTSL3, ADAMTSL4, ADAMTSL5, ADCK1, ADCYAP1, ADGRB1, ADGRE3, ADGRE5, ADGRF1, ADGRG1, ADIPOQ, ADM, ADM2, ADM5, AEBP1, AFM, AFP, AGER, AGGF1, AGRN, AGRP, AGT, AHSG, AIMP1, AKR1B10, ALB, ALCAM, ALKAL1, ALKAL2, AMBN, AMBP, AMELX, AMELY, AMH, AMN, AMTN, AMY1A, AMY1B, AMY1C, AMY2A, AMY2B, ANG, ANGPT1, ANGPT2, ANGPT4, ANGPTL1, ANGPTL2, ANGPTL3, ANGPTL4, ANGPTL5, ANGPTL6, ANGPTL7, ANGPTL8, ANKDD1A, ANOS1, ANXA1, ANXA2, AOAH, AOC1, AOC3, APCS, APELA, APLN, APOA1, APOA2, APOA4, APOA5, APOB, APOC1, APOC2, APOC3, APOC4, APOD, APOE, APOF, APOH, APOL1, APOL4, APOM, APOO, APP, ARSF, ARSI, ARSJ, ARSK, ART4, ART5, ARTN, ASGR1, ASIP, ASPN, ATRN, AVP, AZGP1, AZU1, B2M, B3GAT1, BCAN, BCHE, BDNF, BGLAP, BGN, BMP1, BMP10, BMP15, BMP2, BMP3, BMP4, BMP5, BMP6, BMP7, BMP8A, BMP8B, BMPER, BPI, BPIFA1, BPIFA2, BPIFA3, BPIFB1, BPIFB2, BPIFB3, BPIFB4, BPIFB6, BPIFC, BRINP2, BRINP3, BSPH1, BTBD17, BTC, BTD, C10orf95, C14orf93, C15orf61, C16orf89, C17orf67, C18orf54, C1QA, C1QB, C1QBP, C1QC, C1QL1, C1QL2, C1QL3, C1QL4, C1QTNF1, C1QTNF12, C1QTNF2, C1QTNF3, C1QTNF4, C1QTNF5, C1QTNF6, C1QTNF7, C1QTNF8, C1QTNF9, C1QTNF9B, C1RL, C1S, C1orf54, C1orf56, C2, C22orf15, C2orf66, C3, C4A, C4B, C4BPA, C4BPB, C5, C5orf46, C6, C6orf120, C6orf15, C6orf58, C7, C8A, C8B, C8G, C9, CA10, CA11, CA6, CALCA, CALCB, CAMP, CARTPT, CATSPERG, CBLIF, CBLN1, CBLN2, CBLN3, CBLN4, CCBE1, CCDC126, CCDC134, CCDC3, CCDC80, CCER2, CCK, CCL1, CCL11, CCL13, CCL14, CCL15, CCL16, CCL17, CCL18, CCL19, CCL2, CCL20, CCL21, CCL22, CCL23, CCL24, CCL25, CCL26, CCL27, CCL28, CCL3, CCL3L3, CCL4, CCL4L2, CCL5, CCL7, CCL8, CCN1, CCN2, CCN3, CCN4, CCN5, CCN6, CD14, CD160, CD163, CD300H, CD40, CD40LG, CD44, CD48, CD55, CD5L, CD6, CDCP2, CDNF, CDSN, CEACAM16, CEL, CELA1, CELA2A, CELA2B, CELA3A, CELA3B, CEMIP, CER1, CES4A, CES5A, CETP, CFB, CFC1, CFC1B, CFD, CFH, CFHR1, CFHR2, CFHR3, CFHR4, CFHR5, CFI, CFP, CGA, CGB1, CGB2, CGB3, CGB5, CGB7, CGB8, CGREF1, CHAD, CHADL, CHI3L1, CHI3L2, CHIT1, CHL1, CHRD, CHRDL1, CHRDL2, CHSY1, CILP, CILP2, CKLF, CLCA1, CLCF1, CLEC11A, CLEC18A, CLEC18B, CLEC18C, CLEC19A, CLEC3A, CLEC3B, CLPS, CLPSL1, CLPSL2, CLU, CLUL1, CMA1, CNBD1, CNDP1, CNMD, CNTN2, COCH, COL10A1, COL11A1, COL11A2, COL12A1, COL14A1, COL15A1, COL16A1, COL17A1, COL18A1, COL19A1, COL1A1, COL1A2, COL20A1, COL21A1, COL22A1, COL24A1, COL26A1, COL27A1, COL28A1, COL2A1, COL3A1, COL4A1, COL4A2, COL4A3, COL4A4, COL4A5, COL4A6, COL5A1, COL5A2, COL5A3, COL6A1, COL6A2, COL6A3, COL6A5, COL6A6, COL7A1, COL8A1, COL8A2, COL9A1, COL9A2, COL9A3, COLEC10, COLEC11, COLQ, COMP, COPA, CORT, CP, CPA1, CPA2, CPA3, CPA4, CPA5, CPA6, CPAMD8, CPB1, CPB2, CPN1, CPN2, CPQ, CPXM1, CPXM2, CPZ, CR1L, CRB1, CREG1, CREG2, CRH, CRHBP, CRHR2, CRIPTO, CRISP1, CRISP2, CRISP3, CRISPLD1, CRISPLD2, CRLF1, CRP, CRTAC1, CRTAP, CSF1, CSF2, CSF2RA, CSF3, CSH1, CSH2, CSHL1, CSN1S1, CSN2, CSN3, CST1, CST11, CST2, CST3, CST4, CST5, CST6, CST7, CST8, CST9, CST9L, CSTL1, CT55, CTF1, CTHRC1, CTRB1, CTRB2, CTRC, CTRL, CTSB, CTSD, CUTA, CX3CL1, CXADR, CXCL1, CXCL10, CXCL11, CXCL12, CXCL13, CXCL14, CXCL16, CXCL17, CXCL2, CXCL3, CXCL5, CXCL6, CXCL8, CXCL9, CYB5D2, CYTL1, DAND5, DCD, DCN, DEFA1, DEFA1B, DEFA3, DEFA4, DEFA5, DEFA6, DEFB1, DEFB103A, DEFB103B, DEFB104A, DEFB104B, DEFB105A, DEFB105B, DEFB106A, DEFB106B, DEFB107A, DEFB107B, DEFB108B, DEFB109B, DEFB110, DEFB113, DEFB114, DEFB115, DEFB116, DEFB118, DEFB119, DEFB121, DEFB123, DEFB124, DEFB125, DEFB126, DEFB127, DEFB128, DEFB129, DEFB130A, DEFB130B, DEFB131A, DEFB131B, DEFB132, DEFB134, DEFB135, DEFB136, DEFB4A, DEFB4B, DHH, DHRS11, DHRS13, DHRS4L2, DHRS7C, DHRSX, DIPK2A, DIPK2B, DKK1, DKK2, DKK3, DKK4, DKKL1, DMBT1, DMKN, DMP1, DNASE1, DNASE1L2, DNASE1L3, DPP4, DPP7, DPT, DRAXIN, DSPP, EBI3, ECM1, ECM2, ECRG4, EDA, EDDM13, EDDM3A, EDDM3B, EDIL3, EDN1, EDN2, EDN3, EFEMP1, EFEMP2, EFNA1, EFNA4, EGFL6, EGFL7, EGFL8, EGFLAM, EGFR, ELANE, ELN, ELSPBP1, EMC10, EMID1, EMILIN1, EMILIN2, EMILIN3, ENAM, ENDOD1, ENDOU, ENHO, ENPP1, ENPP2, ENPP3, ENTPD5, ENTPD6, EPCIP, EPDR1, EPGN, EPO, EPPIN, EPPIN-WFDC6, EPYC, EQTN, ERAP1, ERAP2, ERBB3, EREG, ERFE, ERVH48-1, ERVMER34-1, ESM1, EYS, F10, F11, F12, F13A1, F13B, F2, F3, F5, F7, F8, F9, FAM177A1, FAM180A, FAM180B, FAM20A, FAM20C, FAM24A, FAM3A, FAM3B, FAM3C, FAM3D, FAP, FAS, FASLG, FBLN1, FBLN2, FBLN5, FBLN7, FBN1, FBN2, FBN3, FCER2, FCGBP, FCGR3A, FCGR3B, FCMR, FCN1, FCN2, FCN3, FCRL5, FDCSP, FETUB, FGA, FGB, FGF1, FGF10, FGF16, FGF17, FGF18, FGF19, FGF2, FGF20, FGF21, FGF22, FGF23, FGF3, FGF4, FGF5, FGF6, FGF7, FGF8, FGF9, FGFBP1, FGFBP2, FGFBP3, FGFR2, FGFR3, FGG, FGL1, FGL2, FKRP, FLT1, FLT3LG, FLT4, FMOD, FN1, FNDC1, FNDC7, FOLR1, FOLR2, FOLR3, FREM1, FREM3, FRZB, FSHB, FST, FSTL1, FSTL3, FSTL4, FSTL5, FTCDNL1, FUCA2, FUT6, GAL, GALP, GAS6, GASK1A, GAST, GATD1, GC, GCG, GDF1, GDF10, GDF11, GDF15, GDF2, GDF3, GDF5, GDF6, GDF7, GDF9, GDNF, GFER, GFOD1, GFOD2, GH1, GH2, GHR, GHRH, GHRL, GIP, GKN1, GKN2, GLB1L, GLB1L2, GLDN, GLIPR1L1, GLT1D1, GLTPD2, GNLY, GNRH1, GNRH2, GP2, GPHA2, GPHB5, GPI, GPLD1, GPR15LG, GPX1, GPX3, GPX5, GPX6, GPX7, GREM1, GREM2, GRN, GRP, GSN, GUCA2A, GUCA2B, GZMA, GZMB, GZMH, GZMK, GZMM, HABP2, HAMP, HAPLN1, HAPLN2, HAPLN3, HAPLN4, HBEGF, HCRT, HDGF, HGF, HGFAC, HHIP, HHIPL1, HHIPL2, HHLA1, HLA-E, HLA-G, HMCN1, HMCN2, HMGB1, HMGB2, HMSD, HP, HPR, HPSE, HPSE2, HPX, HRG, HSD11B1L, HSPG2, HTN1, HTN3, HTRA1, HTRA3, HTRA4, HYAL1, HYAL3, IAPP, IBSP, IDE, IFI35, IFNA1, IFNA10, IFNA13, IFNA14, IFNA16, IFNA17, IFNA2, IFNA21, IFNA4, IFNA5, IFNA6, IFNA7, IFNA8, IFNAR2, IFNB1, IFNE, IFNG, IFNK, IFNL1, IFNL2, IFNL3, IFNL4, IFNW1, IGF1, IGF2, IGFALS, IGFBP1, IGFBP2, IGFBP3, IGFBP4, IGFBP5, IGFBP6, IGFBP7, IGFBPL1, IGFL1, IGFL2, IGFL3, IGFL4, IGIP, IGLL1, IGLL5, IGLON5, IGSF10, IHH, IL10, IL11, IL11RA, IL12A, IL12B, IL13, IL15, IL15RA, IL16, IL17A, IL17B, IL17C, IL17D, IL17F, IL17RA, IL18, IL18BP, IL19, IL1A, IL1B, IL1R1, IL1R2, IL1RAP, IL1RN, IL2, IL20, IL21, IL22, IL22RA2, IL23A, IL24, IL25, IL26, IL27, IL3, IL31, IL32, IL33, IL33R, IL34, IL36A, IL36B, IL36G, IL36RN, IL37, IL38, IL4, IL40, IL4I1, IL4R, IL5, IL6, IL6R, IL6ST, IL7, IL9, IMPG1, IMPG2, INHA, INHBA, INHBB, INHBC, INHBE, INS, INS-IGF2, INSL3, INSL4, INSL5, INSL6, ISG15, ISLR, ISM1, ISM2, ITGBL1, ITIH1, ITIH2, ITIH3, ITIH4, ITIH5, ITIH6, ITLN1, ITLN2, ITM2B, IZUMO4, JAM3, JCHAIN, KAZALD1, KCP, KERA, KIAA0319, KIR2DS4, KISS1, KL, KLK1, KLK10, KLK11, KLK12, KLK13, KLK14, KLK15, KLK2, KLK3, KLK4, KLK5, KLK6, KLK7, KLK8, KLK9, KLKB1, KNG1, KRT10, KRTDAP, LACRT, LAD1, LAIR2, LALBA, LAMA1, LAMA2, LAMA3, LAMA4, LAMA5, LAMB1, LAMB2, LAMB3, LAMB4, LAMC1, LAMC2, LAMC3, LBP, LCAT, LCN1, LCN10, LCN12, LCN15, LCN2, LCN6, LCN8, LCN9, LDLRAD2, LEAP2, LECT2, LEFTY1, LEFTY2, LEP, LGALS1, LGALS3, LGALS3BP, LGALS9, LGI1, LGI2, LGI3, LGI4, LHB, LIF, LILRA2, LILRA5, LIPC, LIPF, LIPG, LIPH, LIPI, LIPK, LIPM, LIPN, LOX, LOXL1, LOXL2, LOXL3, LOXL4, LPA, LPL, LPO, LRCOL1, LRG1, LRP8, LRRC17, LTA, LTBP1, LTBP2, LTBP3, LTBP4, LTF, LUM, LUZP2, LY6G5B, LY6G5C, LY6K, LY86, LY96, LYG1, LYG2, LYPD6, LYPD8, LYZ, LYZL1, LYZL2, LYZL4, LYZL6, MAMDC2, MAN2B2, MANF, MAPT, MASP1, MASP2, MATN1, MATN2, MATN3, MATN4, MBL2, MDK, MEGF6, MEP1B, MEPE, MET, METRN, METRNL, METTL24, MFAP2, MFAP4, MFAP5, MFGE8, MGAT4A, MGP, MIA, MIF, MISO1, MLN, MMP1, MMP10, MMP11, MMP12, MMP13, MMP16, MMP17, MMP19, MMP2, MMP20, MMP21, MMP24, MMP25, MMP26, MMP28, MMP3, MMP7, MMP8, MMP9, MMRN1, MMRN2, MPEG1, MSMB, MSMP, MST1, MSTN, MTCL2, MUC1, MUC13, MUC16, MUC20, MUC4, MUC5AC, MUC5B, MUC6, MUC7, MUCL1, MXRA5, MXRA7, MYDGF, MYOC, MZB1, NAMPT, NAPSA, NAXE, NCAM1, NCAN, NDNF, NDP, NECTIN1, NECTIN4, NELL1, NELL2, NENF, NETO1, NGF, NHLRC3, NICOL1, NID1, NID2, NMB, NMI, NMS, NMU, NODAL, NOG, NOTCH2NLA, NOTCH2NLB, NOTCH2NLC, NOTUM, NPB, NPC2, NPFF, NPIPB7, NPNT, NPPA, NPPB, NPPC, NPS, NPTX1, NPTX2, NPVF, NPW, NPY, NRCAM, NRG1, NRG2, NRG3, NRG4, NRN1L, NRP1, NRP2, NRTN, NT5DC3, NTF3, NTF4, NTN1, NTN3, NTN4, NTN5, NTS, NUCB1, NUCB2, NXPE3, NXPE4, NXPH1, NXPH2, NXPH3, NXPH4, OAF, OBP2A, OBP2B, OC90, ODAPH, OGN, OIT3, OLFM1, OLFM2, OLFM3, OLFM4, OLFML1, OLFML2A, OLFML2B, OLFML3, OMD, OOSP2, OOSP3, OOSP4A, OOSP4B, OPRPN, OPTC, ORM1, ORM2, OSM, OSTN, OTOA, OTOG, OTOGL, OTOL1, OTOR, OTOS, OVCH1, OVCH2, OVGP1, OXT, PAEP, PAM, PAMR1, PAPLN, PAPPA, PAPPA2, PATE1, PATE2, PATE3, PATE4, PCDH12, PCDHA1, PCDHA10, PCDHA6, PCOLCE, PCOLCE2, PCSK1, PCSK1N, PCSK2, PCSK5, PCSK6, PCSK9, PCYOX1L, PDCD1LG2, PDGFA, PDGFB, PDGFC, PDGFD, PDGFRL, PDYN, PEBP4, PENK, PF4, PF4V1, PGA3, PGA4, PGA5, PGC, PGF, PGLYRP1, PGLYRP2, PGLYRP3, PGLYRP4, PI15, PI16, PI3, PIBF1, PIGR, PILRA, PINLYP, PIP, PKDCC, PLA1A, PLA2G10, PLA2G12A, PLA2G12B, PLA2G1B, PLA2G2A, PLA2G2C, PLA2G2D, PLA2G2E, PLA2G3, PLA2G5, PLA2G7, PLA2R1, PLAC1, PLAC9, PLAT, PLAU, PLG, PLGLB1, PLGLB2, PLOD3, PLTP, PM20D1, PMCH, PNLIP, PNLIPRP1, PNLIPRP3, PNOC, PODN, PODNL1, POLGARF, POMC, PON1, PON2, PON3, POSTN, PPBP, PPIA, PPIB, PPY, PRADC1, PRAP1, PRB1, PRB2, PRB3, PRB4, PRELP, PRG2, PRG3, PRG4, PRH2, PRL, PRLH, PROC, PROK1, PROK2, PROS1, PROZ, PRR27, PRR4, PRSS1, PRSS12, PRSS16, PRSS2, PRSS22, PRSS23, PRSS27, PRSS3, PRSS33, PRSS35, PRSS36, PRSS37, PRSS38, PRSS48, PRSS51, PRSS53, PRSS54, PRSS57, PRSS58, PRSS8, PRTN3, PRXL2A, PSAPL1, PSG1, PSG11, PSG2, PSG3, PSG4, PSG5, PSG6, PSG7, PSG8, PSG9, PSORS1C2, PSPN, PTGDS, PTH, PTH2, PTHLH, PTK7, PTN, PTPRS, PTPRZ1, PTX3, PTX4, PVR, PXDN, PYY, PZP, QPCT, QRFP, QSOX1, R3HDML, RAET1G, RARRES2, RBP3, RBP4, REG1A, REG1B, REG3A, REG3G, REG4, RELN, REN, RETN, RETNLB, RGMA, RLN1, RLN2, RLN3, RNASE1, RNASE10, RNASE11, RNASE12, RNASE13, RNASE2, RNASE3, RNASE4, RNASE6, RNASE7, RNASE8, RNASE9, RNASET2, RNLS, RNPEP, RPTN, RS1, RSPO1, RSPO2, RSPO3, RSPO4, RSPRY1, RTBDN, S100A12, S100A13, S100A4, S100A7, S100A8, S100A9, SAA1, SAA2, SAA4, SBSN, SBSPON, SCG2, SCG3, SCG5, SCGB1A1, SCGB1C1, SCGB1C2, SCGB1D1, SCGB1D2, SCGB1D4, SCGB2A1, SCGB2A2, SCGB2B2, SCGB3A1, SCGB3A2, SCN1B, SCPEP1, SCRG1, SCT, SCUBE1, SCUBE2, SCUBE3, SDC1, SDC4, SECTM1, SELENOP, SEMA3A, SEMA3B, SEMA3C, SEMA3D, SEMA3E, SEMA3F, SEMA3G, SEMG1, SEMG2, SERPINA1, SERPINA10, SERPINA11, SERPINA12, SERPINA3, SERPINA4, SERPINA5, SERPINA6, SERPINA7, SERPINA9, SERPINB1, SERPINC1, SERPIND1, SERPINE1, SERPINE2, SERPINE3, SERPINF1, SERPINF2, SERPING1, SERPINI1, SERPINI2, SFN, SFRP1, SFRP2, SFRP4, SFRP5, SFTA2, SFTPA1, SFTPA2, SFTPB, SFTPC, SFTPD, SHBG, SHE, SIGLEC6, SIRPD, SLAMF1, SLIT1, SLIT2, SLIT3, SLITRK1, SLPI, SLURP1, SLURP2, SMIM20, SMIM31, SMOC1, SMOC2, SMPD1, SMPDL3A, SMPDL3B, SMR3A, SMR3B, SNED1, SOD3, SOFU1, SORL1, SOST, SOSTDC1, SPACA3, SPACA5, SPACA5B, SPACA7, SPAG11A, SPAG11B, SPARC, SPARCL1, SPATA20, SPESP1, SPINK1, SPINK13, SPINK14, SPINK2, SPINK4, SPINK5, SPINK6, SPINK7, SPINK8, SPINK9, SPINT1, SPINT3, SPINT4, SPMIP8, SPOCK1, SPOCK2, SPOCK3, SPON1, SPON2, SPP1, SPP2, SPRR2A, SPX, SRGN, SRPX, SRPX2, SSC4D, SSC5D, SST, ST6GAL1, STATH, STC1, STC2, SVBP, TAC1, TAC3, TAC4, TAFA1, TAFA3, TAFA4, TAFA5, TCN1, TCN2, TECTA, TECTB, TEK, TEX101, TF, TFF1, TFF2, TFF3, TFPI, TFPI2, TFRC, TG, TGFA, TGFB1, TGFB2, TGFB3, TGFBI, TGFBR2, TGFBR3, TGM2, THBS1, THBS2, THBS3, THBS4, THEM6, THNSL2, THPO, THSD4, THSD7A, TIMP1, TIMP2, TIMP3, TIMP4, TINAG, TINAGL1, TLL1, TLL2, TMEFF2, TMPRSS11E, TMPRSS2, TMPRSS4, TNC, TNF, TNFAIP6, TNFRSF11B, TNFRSF18, TNFRSF1A, TNFRSF1B, TNFRSF25, TNFRSF6B, TNFSF10, TNFSF11, TNFSF12, TNFSF13, TNFSF13B, TNFSF14, TNFSF15, TNN, TNR, TNXB, TOR2A, TPSAB1, TPSB2, TREM1, TREM2, TREML4, TRH, TSHB, TSKU, TSLP, TSPEAR, TTC9B, TTR, TUFT1, TULP2, TWSG1, TXNDC16, UCMA, UCN, UCN2, UCN3, ULBP2, UMOD, UTS2, UTS2B, VASH1, VASH2, VASN, VCAN, VEGFA, VEGFB, VEGFC, VEGFD, VGF, VIP, VIT, VMO1, VSTM1, VSTM2A, VSTM2L, VSTM4, VTN, VWA1, VWA2, VWA3A, VWA5B1, VWA7, VWC2, VWC2L, VWCE, VWDE, VWF, WDR25, WFDC1, WFDC10A, WFDC10B, WFDC11, WFDC12, WFDC13, WFDC2, WFDC3, WFDC5, WFDC6, WFDC8, WFDC9, WFIKKN1, WFIKKN2, WIF1, WNT1, WNT10A, WNT10B, WNT11, WNT16, WNT2, WNT2B, WNT3, WNT3A, WNT4, WNT5A, WNT5B, WNT6, WNT7A, WNT7B, WNT8A, WNT8B, WNT9A, WNT9B, XCL1, XCL2, XYLT1, XYLT2, ZBED3, ZG16, ZG16B, ZP1, ZP2, ZP3, ZP4, ZPBP, ZPBP2
